Paper: PMC6059444
Gene lists read by software from the paper's tables and supplementary files (Rummagene). Names were converted to human gene symbols, whatever the organism studied; row order is not kept.

Column: pone.0200323.s012.xlsx-Sheet1-Unnamed_1
Caption: (i.e., no or too few added sequences, orthology assessment issues, for further details, see **S6 Table**)  Summary of the optimization of the “42” analyses.The table gives the number of ribosomal proteins added to each MSA using different combinations of “42” parameters. The final combination is highlighted on a red background.(XLSX)  Click here for additional data file
Genes (32): RPL13A, RPS16, RPS13, RPS18, RPL17, RPL9, RPL10A, RPL3, RPL23A, RPL27A, RPL35, RPL4, RPL5, RPLP0, RPS5, RPSA, RPS23, RPS20, RPS3, RPS9, RPL8, RPL12, RPS15A, RPS11, RPL11, RPS15, RPL23, RPS2, RPS29, RPL26, RPS14, RPL10
